Paper: PMC12511022
Source: Rummagene, which extracts columns of genes from supplementary tables. Genes are given as human symbols even where the study used another organism, and not in the table's order.

Column: fphys-16-1650380.nxml-TABLE_5-Parental_gene
Genes (8): CSPP1, FERMT2, FIG4, HSPB6, TMEM131L, TPST2, TTLL5, UGGT2

Column: fphys-16-1650380.nxml-TABLE_6-Parental_gene
Genes (7): CAPRIN1, FAM120B, FRMD4A, R3HDM1, SIAE, TADA2A, ZNF646
